Paper: PMC8776995
Source: Rummagene, which extracts columns of genes from supplementary tables. Genes are given as human symbols even where the study used another organism, and not in the table's order.

Column: Table6.XLS-Sheet1-Unnamed_0
Caption: Click here for additional data file
Genes (5): CCNA2, CCNB1, CCND1, CDK2, CDK6
